Paper: PMC4381850
Source: Rummagene, which extracts columns of genes from supplementary tables. Genes are given as human symbols even where the study used another organism, and not in the table's order.

Column: TSWJ2015-309410.pdf-2-Gene_name
Genes (16): ABCA3 CARD11 CTNS EYS GBP7 GLI2 HTR1A MAN2B2 MUC12 MYH15 OR4A47 PLEKHG4B PTK2B TMC4 UBXN8 ZNF189
